Paper: PMC13082837
Gene lists read by software from the paper's tables and supplementary files (Rummagene). Names were converted to human gene symbols, whatever the organism studied; row order is not kept.

Column: NIHMS2159075-supplement-3.xlsx-DataTable5_Methylation_LMS-UCSC_RefGene_Name
Genes (634): FBXO32, MED6, CHRM1, SPATA31F1, EXOC3L4, PNLDC1, MGMT, KLB, C1orf21, KANSL1L, DNAJC5G, ITGAD, BSND, ZNF718, FA2H, SLFN14, CCDC40, N4BP2L2, SERPINC1, TWF2, MORN1, DPEP2, TBC1D21, LRRC47, KSR2, SMPD3, LCN12, EDAR, CASKIN1, BPIFB2, FFAR1, CABP1, EML2, FBXO36, SYCP2L, CCL13, KLF1, GREB1, PRIMA1, NLRC4, PDYN, FGD5, CYB5R2, GCNT3, TRPM5, CFAP65, MTMR1, TGM1, DCLK3, MYBPC3, SLC45A4, DISP2, ECEL1, CLEC4F, TJP3, KIAA0825, TNS1, TFF2, FBXO40, NPLOC4, CTCFL, PDE6D, DNAJC5B, CYP27C1, WNK1, B3GNT3, SPEM2, OAS3, F9, MYBPC2, NAALADL1, LMF1, PTH1R, AHCY, GPRIN3, ZNF185, LMTK1, SHANK2, PAGE2, NLRP4, SCAND3, GATA6, ANO7, MCF2L, CHRNB2, CCL1, LCE2A, NYAP1, TRIM15, MYH16, MSANTD1, SBK1, TRPV3, PLEKHA6, MPZ, CIAO3, TGM6, BSN, SEMA5B, HMHB1, AAK1, XKRX, H1-0, TDRD9, JAKMIP1, KLHDC4, CCDC88C, LRRC4B, AP3B2, C1orf174, XAGE5, DENND3, GLB1L3, ZNF585A, NPW, MTCL3, SPATA46, ALX3, IRF8, EFCC1, FAM53A, CCL16, ZNF233, NPAP1, GJD2, HCK, HEMGN, GDF2, GRIK3, C1orf159, ZNF641, TSGA10IP, BTNL9, MRFAP1L1, TGM7, DNAAF8, OR13J1, FN3KRP, MYH7, KLK9, BPIFB6, SPACA7, PATE3, NT5C1A, KIAA1671, VSTM2L, TBX15, MORC1, SBK2, RP1, MC3R, LRGUK, ART3, APC2, FFAR2, PSD, CLEC9A, S100A12, GRID2IP, OVOL1, SELENBP1, OPLAH, PLCG2, GPR26, LAMC3, FTHL17, NRL, RNF17, CD164L2, ANKRD24, HPCAL4, SLC22A11, NEURL3, ZNF578, UNKL, SPNS2, SDS, MYH3, TOPAZ1, SIAH3, SERPINA4, BATF, CCDC154, SYT13, TRARG1, STK32C, ADGRD1, AQP10, EPHB1, B4GALNT1, CERS3, TRIM29, ATP1A4, SYT17, NR1D1, TRIM72, SSTR4, ARHGEF16, UST, GIMAP7, IGSF22, PROK1, SLC6A3, PGLYRP3, BMF, GMFG, OR2V2, SCGB1D4, IMMP2L, RHCG, NOTCH4, HTR3E, CD300LB, S100B, SMTNL1, EPHA10, KCNK9, P2RX1, RNASE10, DNAH2, GMDS, CPLX1, METTL8, DEFA4, TMEM229B, C3, SORL1, SLC29A2, MYADML2, SLC25A33, ZNF445, PCP4L1, LY6G6F, ITGA2B, F8, KIF19, ZSCAN10, WSCD1, TBC1D22A, OPN1LW, SLC9A3, ZC3H3, ANO2, PTX4, TSPAN12, SLC34A1, VPS52, CRACD, MAGEB16, ZFYVE28, PBX1, KCNAB3, TMEM116, RTN4RL1, ASPG, PLA2G4E, CYP1A1, FOXN1, ZC3H7A, F12, PAQR8, OLFM1, DBNDD1, KCNA6, IQSEC1, BPIFB1, ZNF492, PCYT2, PPP1R13B, XKR5, DOK6, GPX6, BRPF3, TRAPPC12, SALL3, SIGLEC1, TMEM151B, LIMD1, SNTG2, HOXC13, ADARB2, JAKMIP3, CAMKV, TENM4, BMX, ADCY9, ADGRB1, KANK3, HCN3, ENPP6, EPPK1, SYT9, RXRA, IQCF6, SCUBE1, DUXA, WNK2, SCHIP1, TMEM266, TADA1, PIGZ, NANOS2, SHC2, EZHIP, RPH3AL, SWAP70, UBL4B, ZNF513, HLA-DPB1, SLC17A7, LEP, FGF23, KHDC3L, SIGLECL1, WDR97, ANAPC4, FCRLA, MRGPRX4, DEFB135, TRIB3, MYO15B, PCDH1, CHDH, LAYN, TSNARE1, IFI35, LEUTX, SDHB, CDH22, CA7, NLRC3, ACACB, OR13A1, GDF9, CELF6, VIPR2, CSMD1, ADAMTSL5, LMAN1L, MALSU1, WDFY3, CIMAP3, MEGF11, CAMTA1, CD48, SH3TC1, TRIM40, CNR2, OR10P1, MYO1E, FMO4, MYT1L, D2HGDH, KRTAP5-8, TRIP12, GABRD, MPZL2, STOX2, WRAP73, GAL3ST1, CACNG3, ACTL8, DTX1, OBSL1, SOX7, GRM4, GIMAP5, CES3, DLGAP2, TFCP2L1, MC2R, SERPINB5, RNF32, OLFML2B, KCNT1, TMEM216, HELB, FADS6, LY9, MTARC1, PRKAG2, UTS2R, FFAR3, TREX2, SLC44A4, MAGI2, TMC2, GRPEL2, ADAM10, CACNA2D3, SYT2, MYLIP, CT83, TPM3, LHX8, QTGAL, SLC22A8, JPH1, BMP6, INPP5A, ZNF229, SLAMF7, DNAAF5, KRTDAP, FGF4, UBR3, SLC6A16, ZNF853, TFF1, POLN, KCNN1, AKR1C1, AHSG, CD177, IRS1, ATG2B, WNT7A, SNED1, ITLN1, PDZD4, DIP2C, CCL19, SPDEF, PLCH2, EPB41L1, APOBR, WNT9A, MFSD6, ZNF589, KPNA7, PPP1R26, MPO, TTC9, LINGO4, DSCAML1, MEX3D, ABCA3, PLA2G3, KCNA2, KRTAP5-9, PSMB11, HLA-DQB2, NRSN2, TEKTL1, DRC7, TECPR1, CHD5, SACK1F, DTX4, ZFP36L1, TRIP4, JPH3, NUP35, CPQ, NHEJ1, NPTX1, RBM44, CHIT1, GRAMD1B, RASAL3, GPR152, MUC5B, ARL11, MERTK, AHRR, DUSP21, ITLN2, RNASE13, GAL3ST3, MAP7, CSTL1, PRKCH, CD5L, ADCK5, EVPL, PDZD7, CRTAC1, GHRH, COL9A2, ARHGAP45, MMEL1, ODAD3, HFE, RPL3L, DCAF4L1, HCN4, OLFML1, FCGBP, MPL, UVSSA, ABCC8, TRIM31, FGF6, CHD7, HLA-DOA, TSKS, GTF3C3, CATSPER1, ATP1B2, TAOK3, VWA3A, HMGB3, ARHGEF15, DLGAP4, SLC28A3, PYY, KLF15, ATF7IP2, SPINT3, LCE3A, CAPS2, STK32B, SPRR1B, CPT2, GJB4, CARMIL3, ZNF536, LDLR, HLA-DPA1, GRID1, PSD3, PDZK1IP1, HAPLN4, RPGRIP1, TEKT5, COLGALT2, ADCYAP1R1, KCNA10, CFAP74, TEX19, GLT1D1, PRPF8, C1orf94, SPIRE2, C1QB, SPMIP9, LIPE, KCNK13, RGS20, HLA-DMB, NLRP9, CTNND2, TPPP2, POFUT3, LGALS13, DCP2, LTA4H, LHX4, PGAM1, DCAF12L2, BRDT, RBFOX3, FCHSD2, RIMBP2, FOXN4, FCRL5, KLRG1, KCNK5, CCDC141, PACSIN1, CA5A, VSIG10L, LCE6A, MEGF6, SDK2, IGFN1, MYF6, PPEF2, RAI1, FBXO27, KIF1A, KIF26A, ANO9, IFFO2, ACTN2, ALOX5, DEGS2, KLHL40, ANGPT4, CYP27B1, WIZ, GPR37L1, WNT11, A2M, SEMA3F, LCN8, CDC42BPG, OCA2, MCF2L2, AKAP1, GDPD4, KLHL29, SCGB2A1, ADIPOQ, CD7, CEP15, GIMAP1, ZNF75D, LRRC74A, MYO1F, BRD1, CCND2, PRKCZ, PRRT4, TCERG1L, DRG2, CCNI, C21orf58, STAB1, TNXB, C5orf47, WFDC6, ING5, F10, UBXN10, TMEM175, CPXM2, ERGIC1, DSCAM, CECR2, ACSL5, TSPEAR, ZFP92, PDLIM2, CATSPER4, PANX3, NPR1, CACNG2, HLF, RIMS3, CCM2L, KNCN, IGSF9B, MAGEB6
